Source: Rummagene, which extracts columns of genes from supplementary tables. Genes are given as human symbols even where the study used another organism, and not in the table's order.

Genes (19): ACACA ACACB ACADL ACADM ACOX1 ADIPOQ CEBPA GAPDH GFPT1 LPL OLR1 PPARA PPARG PPARGC1A SIRT1 SLC2A2 SLC2A4 SREBF1 THRSP
Column: Table_4.docx-0-Gene_Symbol
Caption: Click here for additional data file

Paper: PMC7300300
